Paper: PMC12827103 (part 2 of 5)
Gene lists read by software from the paper's tables and supplementary files (Rummagene). Names were converted to human gene symbols, whatever the organism studied; row order is not kept.

Column: Table_4.xlsx-Sheet4-Symbol; Table_4.xlsx-Sheet5-Symbol
Genes (2082): C8B, INKA2, ZC2HC1A, PCDHA2, DNAH1, SDK1, RIMS1, GNLY, ZPBP, KCNB1, CLTRN, IL2RG, CX3CL1, ETV4, GBP1, FGF10, SLC4A1, FAS, GPR171, CYP26C1, NTS, SERPINA3, SLC6A17, CYP1A1, MYH2, EPHA7, GREB1, ZDHHC2, LIMCH1, LIMS1, MMD2, PHEX, KRT40, TOGARAM2, NMRK2, ANXA2, PSTPIP2, DPYS, E2F1, P2RY6, SACK1B, CSPG5, GAP43, OTOA, C1QB, CD180, ELMO3, TUT4, SLITRK4, GPR22, IL1R1, PFAS, MCM2, TEX14, CHRNA3, P2RY14, SCN8A, CSF2RB, PTPRT, DNAAF8, FCRL4, APBB1IP, PDE4B, OTOG, BCAS1, MRTFB, SELP, SAMD11, SOST, ATP10D, UTS2B, EML6, STAT4, SUSD5, MGP, UBXN11, SH3PXD2A, STMN3, MMRN1, PLCXD3, CYP3A4, COL15A1, TDRD12, GAS1, IRF2, TMEM182, TRIM27, ADAMTS17, ADGRL4, PPP2R2B, SHOC1, LTK, TMSB4X, NFATC1, SCN3A, BDNF, ADCY8, RAX, TFAP2C, LY6E, CENPO, ANGPT1, CD200, FIGN, KCNH2, TBX5, TBX6, SH3BP2, SLC13A1, ENPP3, BCL2L11, MMP16, NAALADL2, FGF12, THSD7B, NKX2-3, GPR153, EGR1, IHH, TINAGL1, LPXN, SCN9A, MYL2, PHACTR3, NMNAT3, RARB, RAC2, DGUOK, GIMAP1-GIMAP5, ZHX2, RHOG, P2RY4, AGMO, JCAD, MADCAM1, ZNF532, CTNND2, CALHM5, SLC39A12, ARHGAP17, MED1, CLPP, AGTR1, SHISA4, VWA2, EDAR, AQP9, DHX58, THRB, TSHR, SH2D4B, RGS7BP, HHATL, LRRTM3, TGFBI, CDH6, PECAM1, FBN3, PAK5, MYB, PGR, RBFOX3, MATN2, LRRC8A, SLC43A2, PDIA2, FILIP1, NFIL3, ROBO4, SYNC, BCL2A1, IL12A, SCAND1, SORCS3, DUSP7, C5orf47, FAM107A, RANBP3L, TMEM37, ECEL1, S100A14, MEF2C, FHIP2B, PMAIP1, DACH1, RAMP2, HLA-DRA, LRRC15, LRRC34, SEMA6C, FUT9, NDNF, CIMIP5, GCM2, SLC7A14, SNCG, FBLN2, MLANA, CEP97, POGLUT3, TMEM40, TMEM271, CHAD, NPR2, PRSS35, CACNA1B, NLGN1, C13orf42, RIMBP2, OTX2, LHX5, ABLIM3, ERC2, CAVIN1, TRPC4, SUSD3, UMODL1, VCAM1, RNF122, PLAT, IL1RAP, DNTT, NRN1, PPP1R12A, UPK3A, BNC1, CFAP74, ERVV-2, SLCO2B1, KL, TRABD2B, CMIP, HRH3, IL4I1, FREM1, GRIN3B, FAM163A, SOX5, BMPER, PLAC8, AP1S3, SLC38A4, BRD3, ATP2A3, AGPS, TRIM25, CTNNA3, SNAI2, HAS3, CXCR4, PAPLN, LRRN3, STS, PLA2R1, VILL, CRHBP, MTCL3, KBTBD13, GPM6A, IL1R2, CAMK1G, CCNY, KCNA10, GALNT6, JPH3, NKX6-2, INPP5D, C16orf96, PLPP3, SPOCK1, RBFOX1, GBP2, TAGAP, TAGLN, CD7, SOX9, BDKRB2, BNC2, STYXL2, R3HDML, ADAMTS20, HAPLN2, ADGRA1, EDN1, F3, DDX43, MSC, ERBB3, TMEM154, CYTH4, BLVRA, CNN1, SIGLEC1, IL12RB2, CA10, LY96, COL21A1, COXFA4L3, EPB41L4A, SMOC2, TMPRSS15, CCDC80, KIAA1671, SYCP2L, TNS1, XCL1, NETO1, GCM1, HPGD, NTN4, IRX4, RGS18, RECQL4, ANXA4, ELFN1, TMEM117, FRMD3, SIRPA, GPR139, CAPN3, SDR42E2, ARHGEF7, LINGO3, SUSD4, P2RX7, PENK, KCNU1, SP5, NGF, PARVG, EGR2, ARHGEF4, KLF6, OSR1, SRD5A2, SLC26A3, SLC16A8, GLIS1, CIMAP3, HIVEP1, TOPAZ1, CD109, NLRP1, LECT2, SLC26A2, GLI3, PLEK, TCF7L1, SAMD9L, HTR6, DYNLL1, SRPX, NFATC3, RAB40B, IL1RAPL1, FEZF2, NPY5R, LCA5L, LAMA3, CDH4, SLK, MYLK, TBX1, PDE1B, CLEC17A, RNF17, CAV1, NSUN7, SULT6B1, RORB, SLC1A2, RASL10B, HBA1, COL9A1, UGT2A1, MX1, ACSL5, SEMA3E, BCL2L14, PLSCR1, CADM3, HAS2, PLEK2, TLR4, MAPK12, BACH1, FGL1, LRRC52, LRRC73, PLCB4, TNFSF8, MMRN2, GDF10, PRKAR2B, CTSK, GJA3, PTAFR, GC, SP8, SLC6A6, SGIP1, TNNI3K, BANK1, NEURL1, TMC5, IL21R, RYR3, ANK2, GNB5, STC1, CES1, LYVE1, CRIP1, GPR88, CXCL8, RHAG, UNC5D, KIF21B, KCNH4, GLDC, PDE10A, AKR1B10, MYOCD, MYOF, CCDC39, LMO3, MUC5B, STAG3, CCR2, AFAP1, EIF4E1B, SLC39A7, CAV2, FNIP2, PPP2R2C, CELF6, ADAMTSL2, GPR65, CYP2J2, GNAL, C8orf48, TBPL2, KLHL6, POU6F1, ATRNL1, HYDIN, WNK2, ADAMTS9, ELAVL4, ESYT3, GPX7, GIP, CACNG3, TUBA1B, ANXA8, RSPO3, COL27A1, LMOD1, CEL, MMP7, LCK, GPR42, TGM2, SLC2A11, EPSTI1, RAI14, ODF2L, SLC16A12, HSD17B2, NEFM, PCDHGA5, PRR5L, CACNA2D2, ARHGAP6, MYH11, SERPIND1, ITGB6, TCF7, MYO9A, LRRTM1, ZHX3, HS1BP3, GDF5, FADS1, ASPHD2, CTLA4, KCTD8, EBF1, ARHGAP31, HS3ST1, ANKRD31, GPR20, SELE, ALDH1L2, RHOQ, IL16, FAM180A, NRCAM, SLC8A3, IL9R, VIL1, ANPEP, SYBU, IGSF6, C1QL2, TPPP, F8, COL8A1, GADD45G, ADAM8, C14orf132, PTPN22, TAPBP, MAT2A, RPH3A, C3orf52, GCHFR, PKHD1, SLA, LRRTM4, CACNA1E, SMC1B, NFXL1, IQGAP3, TMPRSS13, SGMS2, RFX6, CABP7, IRX5, NEU2, TAF4, PLP1, LCA5, VSNL1, SLC34A2, TIMD4, ASCL2, MYT1, ABI3, STK32A, GPNMB, INSC, SRL, NRG1, SPATA22, ADGRG2, DUSP8, HMGA2, C1orf53, CKS1B, STX11, AEBP1, RAB11FIP2, CD5, SORCS2, CLDN2, LUZP1, ROCK1, FRMPD2, CFAP263, DPT, CDC6, IFI30, ADAMTS5, GLT1D1, CNTFR, HEBP2, CDH7, NECAB1, ARHGAP30, TSPAN1, PLA2G4E, CAPG, MYRFL, FHIP1A, OSTN, KCNN3, VNN1, TUBA4A, GPR37L1, EGF, FES, ZFP36L1, S100A4, CHN2, TOX, TTR, TMEM132B, ADAMTS1, JPH2, DAB1, PALMD, TMEM258, IGFN1, KLHL14, ZEB1, GRID2, ENO2, IL33R, CAMKK1, PCSK5, PRDM6, FLRT2, OR14A16, RRH, PLA2G4B, GABRA4, DPEP1, DNASE2B, ARHGAP15, C1QTNF8, FLRT3, MID1, CRISPLD2, POLQ, DLX2, RASAL1, ACKR5, DOCK2, LACTBL1, C7, NTRK3, NMUR2, FAM114A1, HOXB3, DGKG, GRIN2A, FAM13C, INPP5J, STEAP4, DUOX2, EOMES, FNIP1, CSF2RA, SLC5A8, POU4F3, TRPV2, RBP5, CDH13, TNC, TEKT1, PRRX2, ADAMTS19, RUNX1, CRNN, LTC4S, PLEKHH2, IKZF1, PLXDC1, DTL, ALB, SYNGR3, HYLS1, ITGB2, STAB2, ASAP1, MAFB, VRTN, PDE6B, ENTPD2, CGNL1, ITPR2, PLPP4, IL2RB, ASPNAT, UPK1B, MAD2L1, F2RL2, AFF3, WSCD2, FANCE, NKX6-3, ROR2, PLEKHA5, OSBPL5, ADAMTS12, CCDC88C, CACNA1C, CAP2, MYL1, GJB1, MME, MYO1F, NPL, ANXA13, GREM1, CARD11, FAM149A, CHL1, TMPRSS7, SLC25A48, IRF5, IL17REL, BRINP1, BCO2, KCNK3, NCF4, DMTN, SYNE3, DCTD, CCDC125, NIPAL4, P2RY13, ARSJ, ZNF804A, GCG, FGF7, ALOX5AP, ALKAL2, HOXC12, MYO7A, RASSF9, RHBG, CNKSR3, SCN5A, INCENP, SERPINB10, TRPC7, ADGRL2, GFAP, SLITRK6, OTX1, AHR, SLC19A3, RNASE6, NEB, HSPB7, DBX2, KCNG4, TTLL9, NRXN3, COL28A1, GPAT3, A2ML1, PLEKHS1, PROKR1, BICD1, CILP, TCF7L2, MAP3K8, ELFN2, LOXL2, CDH2, BPTF, GABRA1, ZAR1, FSTL3, MALL, CEP57L1, NOTO, C1QA, BOC, SCG5, MEP1A, SSTR1, GPR68, SHISA3, ACTN1, KBTBD3, LINGO2, FLNC, OPTC, LILRB1, NPR3, HOXB7, ZMAT4, ANO2, TACC2, KAT6B, KCNQ5, MDGA1, WWTR1, CD48, STX19, CLSTN3, SERPINB5, NPAS2, COX18, ZBTB47, ITIH3, GKN2, ANKRD29, MT-ND3, EPHA6, COL6A3, TENT5A, GRIK3, COMP, FGF18, SLC38A1, LRIT2, PTPN21, SACK1F, SLC13A5, EVA1C, CCL26, GSG1, HSPB1, IL2RA, ABCG4, IMPA2, INSYN2B, THSD7A, ISLR2, SYT15, ZBTB32, PLPP7, REN, KCTD15, VSIG4, SSC5D, PCOLCE2, PLA1A, GDF9, KIAA1549L, CHRD, DRC9, PI16, AK7, NSG2, VTN, FHAD1, SULT2B1, TASL, GABRP, BARHL2, PDE3B, ESR1, TMT1A, EPHA4, ZGRF1, RGS6, GSTA3, GPA33, HSD11B1, JAKMIP3, STEAP3, VSX2, SLAMF1, CBFA2T2, ARID5B, CEACAM20, AHNAK2, PHF2, CYBB, PCDH9, LNX1, GRM1, CARD9, RAB17, RYR2, NFIA, CAPS2, FST, ADD3, VAV1, HSPA12A, TK1, P4HA3, KIRREL3, DMRT2, INHBB, FKBP2, GDF7, LRRC4C, CTU1, TMEFF2, HHLA1, TAT, BACC1, STK31, NEUROG1, LDB3, TENM3, SLC30A8, PPIL1, KIF6, RARRES1, GTF2E1, HOXA11, DOCK8, LHX8, DUSP22, CHRNA7, FOS, PHYHIP, PTPN7, MATN3, PEA15, ELF3, CFC1, CDKN2B, GABRE, CALHM6, USB1, DCLK3, NR1H4, EHHADH, C10orf71, ALDH1A3, TTBK2, TMC7, RGS5, NUDT13, SPATA1, DLL4, CD44, OPRL1, LRFN2, SOX14, FHL3, SCN11A, TMEM52B, SKOR1, RSPO1, PLLP, SLC43A3, QRFPR, TAFA2, PPP1R9A, RBMS1, CCR5, FGFRL1, TWIST1, LBH, TNFRSF18, NOXO1, MMP13, SPTBN1, NR1D1, GLI1, ARPC1B, SEMA5B, NPY1R, CRHR2, RNF123, TRPS1, CHRNA1, P2RY8, HOXC9, EPC1, TH, FAIM2, TDRD9, SLC2A6, ANXA11, PPP1R1C, CNTN1, ITGAD, LMO7, SELENBP1, C21orf58, EXOC3L4, ABCA9, GLYATL3, PLCD3, MGAM, CCDC89, BEND4, PTK2B, CAMK2A, RUNX1T1, FRZB, CFAP221, LCAT, C1QTNF3, NTSR1, SAA2, SOX18, VAV3, KRT7, BPI, TP63, EPOP, RGS10, IYD, PTGER4, HIGD2A, DOC2B, THBS2, BIN2, FHL1, EHD4, CALHM2, GREB1L, TNFAIP2, SIRT5, SNX18, ZNF503, XDH, SPTLC3, HPCA, HMOX1, MB, KRT73, IKBKE, AK5, SENP1, ARHGAP10, GRHL3, SLC18A3, PAK6, SLC8A1, CSF3R, HTR1A, ACKR3, BCL2L15, DKK1, CNTNAP2, HOXC13, TOP2A, GNG13, LRRFIP1, IGF2BP3, NYAP2, LIX1, PTPRC, RHOJ, STAT6, FN1, GRXCR2, ESRRB, PREPL, IL15, HLA-DRB1, SOX10, SIM1, IFIH1, DIRAS1, CCDC78, SOX2, RND1, HOXA3, CYSLTR2, LILRB4, FNDC1, GATA2, CTSS, MAF, MEIS2, SH3D19, LYPD1, SYT7, KRT16, DNAI7, SAMSN1, BTC, OGFRL1, POF1B, XAF1, HOXB8, PLSCR5, EGR3, GULP1, ZAN, ATF3, HAVCR1, OTOS, SALL3, UGT8, FOXF2, KLF15, GPRC5C, ADRB2, SLC35F2, SOX6, IGSF9B, MUSTN1, LCP1, PTPN5, ITGA8, DYNC1LI2, EHD2, FGF2, IL1RAPL2, CFAP96, WDR72, KCNH6, ANO4, NPHS2, CERKL, FGF1, HOXA13, MYO1H, EVI2A, PTH2R, AKAP5, GIMAP7, AKAP6, FBXL22, GPR35, AQP1, FOLR1, THEMIS2, PAPSS2, IRAG2, TMEM132E, KCNG2, P2RX1, FXYD6, RBM20, PTX3, RGS22, TNIP3, MACC1, POPDC1, NICOL1, ITGB3, S100A11, TNFSF15, VSIR, DPH7, ANKRD39, RUNX3, C2CD4C, NLRC3, TRPM8, IQCH, TTLL7, ACVR2B, THY1, XIRP1, H1-3, BCL6, POLA2, MT-ND6, EFHC2, ACTC1, GPRC5B, UTS2R, LY86, ADD2, LARP1B, CFH, MRC1, SLC6A15, JAG1, DLC1, MMP10, CARD10, REDIC1, CCL1, CA4, CAPN13, ABCB11, CFAP210, SYT13, RBP3, KCNMA1, C5orf58, ALCAM, PLCD1, SLC4A11, CHGA, PLEKHO1, LZTS3, TAL2, SLC46A3, CCL4, SYPL1, EXOC6, LPAR6, CMYA5, CLCA1, MYH7B, ASS1, ZIC3, TDRD5, LMX1B, CD8A, FOXL1, PDLIM5, MECOM, KCNF1, CLEC3A, CCDC9B, HS3ST6, ATP8B1, MCHR2, MEGF6, SERPINB1, HTR1B, SPTBN2, NT5E, RGS16, NRROS, GABRA2, BIRC5, SNX22, AGBL1, DPP6, C1QC, WNT9A, SLIT2, HGH1, PTPRZ1, RUNX2, EEF1A2, MFSD2B, KIF26B, GRIA1, ARRDC3, PLA2G3, MLLT6, WNT11, TNNT3, HOXB5, ACTA1, PGM5, RPS6KA5, SLC35F3, RICTOR, COL16A1, CCDC60, CDH19, TMEM62, SLC37A2, PCLO, SLC9A9, PLAU, NEFH, CPED1, FGF11, RASL12, SALL1, EFEMP1, ASPA, POU4F2, ZHX1, SARM1, ADCY7, NEXN, IL18R1, FABP4, PCDHGA2, PARP12, ISL2, PROS1, GLI2, BLK, ABCB1, ADAMTSL5, ARL2BP, EP400, FSCN1, CD200R1, LDB2, PODXL, SLC26A1, ARPP21, OCM2, BAIAP2L2, GFRA1, PTGER3, TBR1, IGDCC4, NMUR1, ARHGAP45, MYH15, MUC4, COL6A6, NINJ1, WDR86, CR1, KMO, GPC5, ARSI, KCNK1, SPDYE9, SATB2, CRLF1, ADAM33, EBF2, UBASH3A, EPS8L2, HOXA10, NELL2, SPI1, GLT8D2, MCM3, KRT75, SOSTDC1, KRT17, PIK3R6, PLTP, MEX3D, LRP1B, BOLL, HCK, MEIS1, MAOA, PKD2L1, FRMPD4, CFAP58, MTCL1, ATP6V0D2, BEST1, KCNG1, SLC46A2, SLC22A3, TRPM6, FABP5, CD244, AK9, TLR5, S100A16, PLD1, RSPO2, MGST2, MYRF, USH1C, MAP4K2, CAVIN2, DMBT1, CBX7, TCEA3, ABI3BP, SAP30L, LCP2, CD28, CD1B, GRB14, NCF2, MFNG, ASTN2, KRT80, TTC6, IFITM10, MAMDC2, ROBO2, TF, ABCA13, RSAD2, KCND2, ADGRD1, FADS6, HOXD9, DRD1, LPP, SLC26A9, PRUNE2, MGAT4C, DOK2, CLIC3, DNAH8, TGFBR2, KAZALD1, CCDC146, KNDC1, PPDPF, KLHL35, THSD4, CEP126, DISC1, FSTL5, IL4, C6, CPB1, CNRIP1, P2RY10, ANGPTL5, SLC2A9, MYO18B, PAPPA, AMN, HHIP, USH2A, LARP6, CD40LG, MMP11, SYT6, TRHDE, CNKSR1, GPR183, RHPN1, IRF1, ENTPD8, RNF150, KMT2E, LIPA, POFUT3, SLC16A9, ZEB2, CERS6, CDKN1B, HACD4, EBF3, GOLIM4, BRINP3, PCDHB4, HELT, GP9, LAMA2, KCNJ3, GPR34, SLITRK1, HEPHL1, COL24A1, CACNG4, RHO, AHNAK, CHRNA6, SH2D6, SHISAL1, C1S, CD74, CRTAM, MRPL49, GRID2IP, MGST3, HOXA1, KCNA3, TBX18, ADH1C, STXBP4, PRLHR, FUT7, CPZ, PIK3R1, ZNF703, JUN, CNKSR2, GMIP, SLC30A10, MELTF, TLE2, SST, CSGALNACT1, RAD51AP2, PTPN6, ADRA1B, CHRNB4, ERICH3, ALPK1, APOC3, TRAF3IP3, CEND1, SCN4B, ARHGAP25, KCNJ8, TNIP2, SLC6A4, CALML4, CDH20, OLFML1, NHEJ1, EYS, GPR137B, SYTL3, MAB21L4, TIPE3, GRM4, CLEC2B, TNFSF11, PKDCC, MEIKIN, DRAM1, B3GALT2, CTDNEP1, POSTN, S100A1, PTGS2, IGF2BP1, BCHE, SPTBN5, WIF1, KCNMB1, OLFM1, S100A12, TMEM268, IL12B, ADGRB3, CD247, ANOS1, ACAN, USP8, CKS2, NT5C1A, COL17A1, FOXG1, CYP26A1, IFIT5, TRPC6, FGF13, CHST4, MILR1, PDK4, RAB30, NACAD, SLC4A10, EDA2R, N4BP2L1, ZFHX4, RBBP8NL, GPER1, PNLDC1, PLCB2, PTGER2, DNAH5, MYL4, CEMIP2, LILRB3, HOXC6, MN1, SLCO4A1, GNAZ, ALG13, TNFRSF10B, C4orf54, CD300LG, MEF2D, MR1, FOSB, KCNQ4, UCN3, CCNA1, VIPR2, PAX3, RAB3C, TIFA, RASGRF2, RGS14, FLI1, PRKN, TECTA, DLGAP2, RLBP1, HEPACAM, HTR2B, AKAP12, EEA1, RGS20, VIP, FGG, FGF8, HGFAC, GABRA3, CIMAP1A, PLEKHA2, IFI27L2, PTCH2, TNMD, WFDC2, MASP1, NKX1-1, F5, KCNE3, GRAP2, GRPR, GSDMA, BRSK1, HSF5, CALCA, CD248, ZCCHC24, ADAMTS15, DGKB, CASS4, ZNF385D, RDH10, VSX1, AGT, TREM2, CACNA1S, SLC24A3, TOMM6, AKAP7, EGR4, ZFP36L2, TFAP2B, PCDH15, ARHGAP27, BCAN, F2RL3, MAP3K3, TPH1, GADD45B, LBX1, CLDN11, LHX9, FZD9, KCNIP1, HOXC8, CSF1R, SH2D1A, NPW, MPO, SELENOP, SORBS1, VSTM5, RASEF, ELOVL3, SPO11, SIGIRR, MLNR, STARD13, CAMK1D, GAL, MAP2, MAST3, MASP2, FMN2, GJB5, RAP1A, TGM4, FCHO2, TPPP3, IRX2, ALK, LOXHD1, NLRC5, HOXC10, SLC4A4, HOXB6, CNTN4, APOA1, ADAM32, ACTG2, PPARGC1A, HIPK2, NKX2-5, ADAM20, SDC3, ZNF521, SYT4, MYO5C, C1R, WEE1, LIN28B, PTF1A, ANGPTL2, CBLN2, DPYSL3, OPRK1, DENND1B, CXCL14, BDKRB1, GEMIN7, PALM2AKAP2, ANXA1, LRRK1, ACP5, KLF5, CCDC180, TBX21, EXOC3L2, OPRM1, RGS19, BATF3, PLEKHH1, MUC5AC, SLC26A4, C10orf90, DACH2, F2RL1, PCSK4, PKD2L2, SLC16A7, LMOD3, SMCO3, DCN, GCNT7, CYTIP, MOB3C, P2RX2, PTTG2, HPSE2, CD99, EYA1, KCNT2, SNTG1, CSTA, CACNA2D3, GREM2, TRPM5, MYL3, HRH2, MC3R, COTL1, MEGF10, STC2, ADGRV1, IQCM, GPR15, LRRIQ1, SYNM, CDH10, TAOK1, ADAP2, BAD, RGS1, TC2N, HTRA1, GPC3, SKAP1, DCSTAMP, TPO, SOX8, CIMIP4, GNS, PYROXD2, ALDH1A1, PID1, LRRC3B, CORIN, RORA, CLIC2, ZNF385C, NFASC, MOCOS, CDH18, KPNA7, PLEKHA6, SCRIB, RASSF2, FMN1, NPPA, ARHGAP28, TFEC, A4GALT, DYNLT2, NEUROD4, MYO3A, SP4, PRC1, SLC5A6, ZAR1L, ST6GALNAC3, CD79B, FOXF1, TUFT1, FAT4, PMEL, FGF4, CNGB1, OTOGL, DCX, SOD3, FSAF1, PLD4, KAT2B, MEOX2, DLX3, ADAM12, KCNH8, BCO1, CAB39L, DISP1, NEUROD1, NTM, MRPS21, MAP3K15, PDLIM3, C1orf116, MST1, FNBP1, LUZP2, SCT, LGALS3, ZBBX, PDZRN4, RAB36, HCLS1, PRKCH, PSTPIP1, ZNF395, IFITM5, RBPJL, MITF, LYG2, JCHAIN, BCL11B, DLEC1, CD83, SELENOF, SLC26A7, SYTL5, NINJ2, PRRG1, COMTD1, LAMB3, DNAH9, H2AX, STARD9, NRARP, ENPP6, VGLL3, TNN, GPR149, NMU, MYO3B, TINAG, ADAP1, IRX3, ZSWIM5, CFAP92, RTN4R, TMEM255B, ADAD1, POU2F3, MARCHF3, SLC9A2, FAM117B, SOX7, PCYT1B, FAM184B, SV2B, NADK, LILRA4, MICAL1, SOCS3, TIMM13, RASGRF1, ARHGAP20, VIM, TACR3, PTGFRN, NFKBIE, CRISPLD1, CPEB2, SLC16A3, AVPR1A, ZAP70, TMEM140, ZP4, MYCT1, ADAMTSL3, SYNPO2L, HTR2A, RGCC, GFRA4, GPR174, MCM10, SUV39H1, MTNR1A, TDRD15, BAZ1A, ANKRD34B, MINAR1, TGFB1, SLC24A4, COL13A1, SNTN, ADORA1, AMPD1, HTR7, SIX2, ADGRB1, TNFRSF6B, CDHR1, SLC11A1, CHRDL2, IRAK4, CAMK2B, CREG1, ANAPC11, EVI2B, BFSP1, PCDHB8, TM4SF19, GALR3, ZNRF2, FAP, EDNRA, KCNIP2, AGPAT1, ITGB1BP2, KIF27, SPP1, SYT10, PCDH10, CELF2, CRACD, KIF26A, VWDE, CHGB, KCNK13, PI15, DES, MCOLN3, NXNL1, TRPC5, PROK2, MMP1, STAC, CCDC102B, A2M, SULT1C3, FNDC7, CTAGE1, ASCL1, PPL, MTURN, SFN, S100A6, BRD2, C6orf58, PPP1R14D, TARP, FBN2, CNTNAP5, CCNO, PLCG2, CD3E, STAB1, FHL2, ADIPOQ, ORC2, CACNA2D1, BAAT, MYBPHL, ANGPTL1, HELZ2, PCDHB15, GUCA1B, TTBK1, PCK1, PKP1, GZMA, VWF, JAKMIP2, CFAP90, TBKBP1, MARCO, ZC3H12C, SYNDIG1L, HS3ST2, CHAT, CIITA, PDE1A, MYO1E, ST3GAL4, LMBR1L, PCARE, KCNQ3, SULF1, ALPL, HIVEP3, SLC60A1, ANKRD12, ITGA2B, PLPPR4, KLHL34, ENTPD3, HOPX, H4C15, C3AR1, GDPD2, CMKLR2, SACK1D, TAP2, TTC32, DSCAML1, IKZF3, TCERG1L, RGS7, NRXN1, PIEZO2, PRDM1, TRAT1, GATA5, CITED2, LVRN, ERICH5, EYA4, DHH, LHX6, PCDH11X, RASSF5, BBOX1, CDCP2, GRP, SLC29A4, NDUFC2, CCSER1, VEGFD, BMP5, ATP6AP1, SYNDIG1, SLC30A2, PEAR1, PRLR, CDCA8, EHF, RSPH10B, FCGBP, GATA3, TGM6, CD36, PLD5, ASB2, LILRA6, VWCE, PSAP, PLIN3, TRB, MAK, SH3TC1, HAND2, AFG2B, CA13, PAMR1, RTN4RL2, NR4A2, SYK, CDH22, LRP1, CD14, ZC3H12D, PABPC1L, HTR1E, HPGDS, LY75, CHODL, TACR1, RELN, PDE1C, UNC13C, TIPARP, HEMGN, ROR1, TNFRSF25, PYROXD1, BEAN1, TFPI2, SBSPON, NFATC2, MBNL2, AQP5, LRRC75A, HOXA2, COL2A1, SEZ6L, LAPTM5, ANKRD1, PLB1, CPLANE2, CHRM4, GALR1, DRC11, PLAAT1, ASPN, ZP3, MALRD1, CCL3L1, TIMP2, SYNPO2, TBX4, CREB5, CAPN2, TLR7, HOXA5, MATK, GTF2A1L, LAT2, SH3RF2, NUGGC, UBE2C, CD80, TXNIP, GALNT3, CNP, TLX1, SH2D1B, APOH, MYORG, CCDC3, JAKMIP1, SASH3, GDA, ENPP2, FBP2, SH2D4A, TMEM14C, MSMB, RNF157, ASB12, EN2, IGSF1, GPR12, LIPC, MYO7B

Column: Table_4.xlsx-Sheet6-Symbol
Genes (498): PLPP3, GEMIN7, DACH2, BACH1, P2RY10, SYNPO2L, CKS2, EPB41L4A, BNC1, RNF122, POLA2, PPP2R2C, GPR35, A2ML1, GPR149, SERPINB5, PDIA2, HPGD, LMO3, SHOC1, ORC2, TENM3, LILRA4, NEFM, VSX1, SH3BP2, ATRNL1, GNB5, MAPK12, SUSD3, FRMPD4, NFXL1, CCDC39, KBTBD3, HCLS1, BEND4, LRRFIP1, TAF4, LIPA, SENP1, IFIT5, H4C15, SNCG, MX1, SLC30A2, KCNQ5, RORB, C13orf42, IGSF6, MME, KAT6B, RNASE6, CKS1B, SALL1, IRX3, OPRK1, ZNRF2, FANCE, FMN1, IL18R1, P2RY13, CSF3R, CPEB2, NRXN1, DOCK2, SEMA3E, KIF27, GATA5, AQP9, CMKLR2, NETO1, DPP6, DYNC1LI2, TP63, NKX2-5, ZGRF1, HOXD9, CASS4, CILP, BRD3, POFUT3, DCTD, SDC3, ALDH1A1, GNS, ASAP1, GALNT3, STX11, AK9, VSX2, CACNG4, IL1RAPL1, RPH3A, TBR1, EXOC3L2, NSG2, FAM114A1, SLC16A9, SLC6A15, CHRNA6, VSNL1, MMP10, MCOLN3, ADAP2, JAKMIP2, TMPRSS7, SLC13A1, SNX18, HAVCR1, GATA3, HOPX, LVRN, KCNH8, LARP1B, AFG2B, HGH1, FADS1, PRKCH, SLC2A9, HOXA1, CD3E, NECAB1, LCAT, LNX1, HOXC12, TBX18, TRAT1, GABRA4, SRPX, KCNT2, NMUR2, MGST3, STAT4, ELAVL4, CACNA2D2, PLEKHH1, KCNA10, LMO7, ADCY7, VIP, MAT2A, RDH10, DTL, PTGS2, MITF, BTC, NUGGC, SP4, IQGAP3, MADCAM1, ARPP21, AFF3, GRHL3, MTCL3, NDNF, HTR1B, RANBP3L, E2F1, SNX22, WNK2, TMEM14C, POU4F2, RRH, CBX7, SYT10, TH, CIITA, LYPD1, PCYT1B, WNT9A, TIMM13, MAF, CNKSR2, PLCB2, TFAP2B, KIAA1549L, HEMGN, LRRTM3, ACSL5, CYP26C1, TNFSF15, FGF10, SH2D6, BRSK1, LMOD3, MT-ND3, PCSK5, BICD1, ZPBP, PLA2G4E, ERVV-2, CTSS, RBPJL, SACK1B, SLC2A11, AK5, MC3R, CHRNB4, LMBR1L, PDE1A, SLC34A2, TTR, CBLN2, ADGRG2, NFASC, CD40LG, FABP5, OTX2, STAG3, EP400, FBN2, COL28A1, CTNND2, SLC11A1, LHX9, SACK1D, FRMPD2, KLF5, KIAA1671, DGUOK, ARHGAP17, FIGN, SLC5A6, XAF1, SYNGR3, PTGER2, AP1S3, CD83, TUT4, PTPN22, PPARGC1A, PHEX, IL17REL, PHF2, SRD5A2, JAG1, GAL, RNF150, TEX14, IL1RAPL2, LBX1, SLC35F3, NDUFC2, CDCP2, IL2RB, ISLR2, PCDHA2, ABI3BP, KCND2, CFAP96, CLEC2B, TTBK2, RBBP8NL, PCLO, CARD11, CD180, IL2RG, RAD51AP2, ANO2, FOXG1, NADK, GRXCR2, IQCM, DENND1B, POLQ, MYO5C, LINGO3, BLVRA, SELENOF, GLDC, KL, FGF2, COL24A1, RBFOX1, BCL2L14, CCDC60, SPTBN1, IL12B, PRDM6, CD28, EPC1, GRAP2, CPB1, OGFRL1, GPR174, CLEC17A, PLCG2, NEUROG1, TAFA2, PTTG2, SULT6B1, GRB14, GNAL, CFAP263, SOX9, CRACD, BCAS1, FNDC7, FABP4, CSPG5, GCM1, IHH, RYR3, BCHE, RFX6, PLAU, GPR139, MAP3K8, MRPL49, HHATL, MLANA, DUSP7, RUNX3, ARHGEF7, IRX2, ADCY8, EEA1, EYA4, ADORA1, TAOK1, LILRA6, GATA2, MR1, IRF5, BRD2, UBE2C, POU6F1, KNDC1, LAPTM5, VIL1, MYO1F, CELF6, TNFSF8, CA10, FAM117B, UNC13C, MYL2, NEFH, ALK, FMN2, GSG1, MINAR1, NEB, F2RL1, ZNF395, AQP5, CCNA1, CDKN1B, WIF1, APBB1IP, C1QTNF8, GMIP, VWA2, GPM6A, CD48, TMEM258, CHGB, EXOC6, AMPD1, SH2D1A, RHO, GRIA1, LCA5, LGALS3, BCL11B, A2M, ALPK1, PTAFR, SOX5, MCM10, SLC46A3, BCAN, GRP, BCL2L11, ALB, SOX14, PSTPIP1, COXFA4L3, SOX6, SLC26A7, LPXN, RARB, ARL2BP, GALR3, ENPP6, EGR3, PLA2G3, MCM3, TOP2A, ZC3H12C, LCA5L, SPP1, NMRK2, RGS18, IL12RB2, SH2D4A, STC1, ESYT3, MMRN1, HTR1E, LRRC73, PCDH11X, SBSPON, AMN, SLC35F2, TXNIP, FUT7, WEE1, NFATC2, GNG13, GLIS1, CD1B, ENTPD8, KMO, MYB, C1QL2, SLA, NR4A2, TUBA1B, PRC1, FGF4, GREM1, TMEM117, ERC2, PLAC8, SOX8, CREG1, ADGRA1, IL21R, CARD9, TASL, FGG, CENPO, MAP2, SIRT5, PSTPIP2, MT-ND6, ANKRD31, BAIAP2L2, SDR42E2, ITGB2, TK1, PTGER3, MYO1E, EYS, SAP30L, RGS16, CR1, FGL1, PDE3B, ACKR5, HAND2, ZP3, GREM2, PCDH9, SYT15, GRPR, DUSP22, DCLK3, RSPO2, PLTP, ARHGAP25, NPL, LIX1, TOMM6, PRLR, PLAT, GLT1D1, TACC2, IFI30, PTPN21, IYD, FNIP1, ENTPD3, ANKRD34B, RORA, FST, MAD2L1, CDCA8, CD200R1, LIN28B, CPLANE2, PRDM1, NAALADL2, FGF1, DNASE2B, DBX2, TREM2, TOPAZ1, CCDC88C, MID1, COL27A1, MARCO, INHBB, CX3CL1, FKBP2, RIMBP2, SCG5
